Paper: PMC11825841
Gene lists read by software from the paper's tables and supplementary files (Rummagene). Names were converted to human gene symbols, whatever the organism studied; row order is not kept.

Column: 41408_2025_1228_MOESM1_ESM.docx-4-real_time_PCR_Primer_sequence_5_TO_3
Genes (9): HEY1, PSENEN, TP53, PSEN1, PSEN2, NOTCH1, NCSTN, MAML1, HES1
